Source: Rummagene, which extracts columns of genes from supplementary tables. Genes are given as human symbols even where the study used another organism, and not in the table's order.

Genes (23): CDKL1, RPS6KC1, CDK7, CDK3, MAPK8, CDK5, CDK9, CDK2, CILK1, CDK4, RAF1, PAK1, CDK6, MAPK9, CDKL5, COQ8A, CDKL2, MAPK1, TBK1, MAPK7, MAPK10, MAPK3, MAPK14
Column: pnas.2007194118.sd03.xlsx-Datasheet_S3A-Unnamed_1

Paper: PMC8000530
